Paper: PMC6788446
Source: Rummagene, which extracts columns of genes from supplementary tables. Genes are given as human symbols even where the study used another organism, and not in the table's order.

Column: peerj-07-7873-s014.xlsx-Sheet1-Table_S9_NES_between_SNPs_and_DEGs
Caption: al., 2017. Although some normalized effect size between some SNPs and genes were significant (**Table S9**)  NES between SNPs and DEGs  Click here for additional data file
Genes (141): PPP1R12C, KLF9, NUPR1, TMEM14A, WFS1, SPARCL1, DDIT4, COX7A1, GGNBP2, CTSZ, FRZB, FERMT2, KCNA5, PACSIN2, NPTX2, NEXN, RABGAP1, FHL5, TIMP4, SIK1, CYBRD1, ATP1A2, FMOD, AOC3, TGFBR3, HSPB7, NXPH3, GBP5, TCEAL2, TMT1A, EFHD1, KLHL9, HBB, FHL1, DUSP3, MMP9, HSPB2, YIPF6, CAP2, NIBAN1, MAOA, CSNK2A2, CHSY3, KLF15, ADH1B, IL6, ECRG4, TENT5B, CSRP1, UCP2, ZBTB16, CBX6, LIMCH1, PGRMC1, CLN5, RPL35A, CCL3, TMEM47, MYH10, CSRP2, ANKRD46, IGFBP6, GFOD1, HIGD1A, MYH11, LTB, TRPC1, ZNF462, IL2RB, LSM2, FOSB, RBPMS2, MFAP4, CALD1, PKD2, IGFBP2, LMCD1, RASL12, COX5B, TC2N, DSTN, RGS5, SCRG1, PGRMC2, GMDS, PDLIM3, PXDN, NDN, SLC25A4, KCNMB1, ITGA8, LMOD1, PPP1R14A, JAG1, PEBP1, ITGA10, HBA2, NFIA, PALLD, FCN1, GPD1L, NR2F6, FOXO1, RAMP1, CCR7, CNN1, SRPX, KLHDC2, BBX, PPP1R3C, PADI4, WDR82, RCAN2, GLDN, ATOH8, AKR1C3, IGFBP3, CCDC102A, MT1M, PHGDH, ADH1A, ITK, A2M, ACTG2, CXXC5, SERPINA3, SPARC, MGP, CSPG4, CPE, SMOC2, DACT3, FKBP5, AIF1L, MT1X, HLA-DQB1, THBS2, SGCA, IL1B, YAP1, CRYAB

Column: peerj-07-7873-s006.xlsx-Sheet1-Unnamed_1
Caption: Down-regulated genes and up-regulated genes with a top 10-fold change ratio are shown in **Table S1**  Top 10 down & up regulated DEGs  Click here for additional data file
Genes (10): SCRG1, ADH1A, CCN3, MT1M, NFIA, MT1X, FRZB, PPP1R3C, MAOA, RCAN2

Column: peerj-07-7873-s006.xlsx-Sheet1-Unnamed_5
Caption: Down-regulated genes and up-regulated genes with a top 10-fold change ratio are shown in **Table S1**  Top 10 down & up regulated DEGs  Click here for additional data file
Genes (10): IL1B, HBB, FCN1, UCP2, SIK1, HBA2, CCL3, MMP9, CCR7, FOSB

Column: peerj-07-7873-s011.xlsx-Sheet1-Unnamed_2
Caption: selected as hub genes in each module in both the AAA and normal conditions (**Table S6**)  Hub genes in AAA and normal conditions  Click here for additional data file
Genes (6): SLC25A21, TNFAIP1, NFIB, ZNF22, MAP4K1, STYX

Column: peerj-07-7873-s011.xlsx-Sheet1-Unnamed_7
Caption: selected as hub genes in each module in both the AAA and normal conditions (**Table S6**)  Hub genes in AAA and normal conditions  Click here for additional data file
Genes (10): CD19, HEATR4, TEK, ZC3H8, MSTN, PITPNM1, RB1, MDH1, SPI1, CHRND

Column: peerj-07-7873-s013.xlsx-Sheet1-Unnamed_1; peerj-07-7873-s012.xlsx-Sheet1-Genes
Caption: Furthermore, we obtained genes closest to SNPs in those literature, respectively (i.e., GWAS genes) (**Table S8**)  Closest genes for each SNP by distance  Click here for additional data file
Genes (11): CDKN2A, MMP9, FGF9, LRP1, LDLR, ATF3, ERG, PSRC1, GSN, IL6R, SORT1
